Source: Rummagene, which extracts columns of genes from supplementary tables. Genes are given as human symbols even where the study used another organism, and not in the table's order.

Genes (5): CRX GAPDH MKI67 OPN1SW SLC17A7
Column: Data_Sheet_1.docx-0-Gene_Alias

Paper: PMC11639233
